Gene lists read by software from the paper's tables and supplementary files (Rummagene). Names were converted to human gene symbols, whatever the organism studied; row order is not kept.

Genes (313): ABAT, ACAP2, ACOT13, ACSL1, ACTR3, ADAM10, ADCY9, ADHFE1, AFF1, AGFG1, AGO2, AGTPBP1, ALPL, AMD1, ANKRD12, ANKRD36C, ANO10, ANXA4, APP, APPL1, ARFIP1, ARHGAP15, ARHGAP26, ARHGEF18, ARL17A, ASAP1, ATF7IP, ATG7, ATXN1, AVL9, AZIN1, BLOC1S2, BMP2K, BRD10, C10orf88, C12orf42, CARD8, CBFB, CCDC122, CCDC13, CCDC200, CCPG1, CD48, CDKL3, CENPP, CHIC2, CIITA, CLASRP, CLEC16A, CLTC, CLYBL, CNOT1, COG6, CPPED1, CPQ, CR1, CREG2, CSRNP2, CTCF, DCAF4L1, DCTN6, DCUN1D4, DDX19B, DDX60L, DEK, DENND1A, DENND4A, DENND5A, DENND6A, DIP2B, DNMBP, DOCK2, DPY30, DPYD, DRC8, DUS4L, ECHDC3, EDEM3, EIF2AK2, EIF3H, EIF4G3, ELAVL1, ELMO1, ENTPD1, EPB41, EPB42, ERGIC3, ERP44, FAM185A, FAM228B, FAM241A, FBXO42, FBXO46, FCHSD2, FGFR1OP2, FNBP1, FNDC3B, FNIP1, FOXN2, FTO, GAB2, GAPVD1, GART, GGA2, GLT1D1, GMCL1, GNA13, GOSR2, GPHRA, GRAP2, GTF3C2, HCLS1, HELZ, HERC5, HHATL, HIRA, HP1BP3, HSD17B7, HSDL2, HSPBAP1, IFNAR1, IFT46, IGF2R, IL10RB, IL2RB, IL6ST, IMMP1L, INO80D, INPP4A, INPP5K, ITGA6, ITPR2, JAK2, KANSL1L, KCNAB1, KCNJ15, KDM7A, KIAA0825, KLHL22, L3MBTL4, LATS1, LEPROTL1, LMBR1, LMBRD1, LPIN1, LRRFIP2, LRRK2, MAML3, MAP3K15, MAP3K2, MAPK14, MAPK8IP3, MED15, MED4, MEGF9, MGAT4A, MGAT5, MME, MRPS23, MSL2, MSN, MTCL2, MTFR2, MTMR1, MTMR2, MTMR3, MYO9A, MYO9B, N4BP1, N4BP2L2, NBPF10, NBPF14, NBPF19, NDST1, NFATC3, NHS, NLRC5, NLRP1, NOMO2, NOTCH2, NPIPB12, NQO2, NR6A1, NSL1, NUMB, OSBPL8, PACS1, PAG1, PAK2, PAN3, PCNX1, PDCD2L, PDCD6IP, PDE3B, PDE4DIP, PDK3, PDZD8, PHF11, PICALM, PIP4P2, PJA2, PLXDC2, PPP1R12B, PPP1R3F, PPP2R5C, PPP3CA, PPP3R1, PRKCB, PRKCQ, PRKRIP1, PRSS51, PUS10, PXYLP1, QRICH1, RAB11A, RAB12, RAB28, RAB7A, RABGAP1, RABGAP1L, RAI1, RAP1GAP2, RC3H1, REDIC1, REPS1, RFFL, RHPN2, RICTOR, RIPOR2, RNF103-CHMP3, ROCK2, ROPN1L, RPAP2, RPL3, RPS6KA2, RPS6KA5, RPS6KB1, RTF1, SBF2, SCYL2, SEC11A, SESTD1, SF3A3, SGF29, SGTA, SH3KBP1, SHMT1, SHOC1, SIPA1L1, SKAP1, SKAP2, SKI, SLAMF6, SLC10A7, SLC16A9, SLC1A4, SLC2A13, SLC38A1, SLC44A1, SLCO3A1, SNRK, SP140, SPATA7, SPDYE16, SPECC1, SRCAP, SRGAP2, SRPK2, ST3GAL5, STAG1, STX3, SUB1, SULF2, SVIL, SYTL3, TAX1BP1, TBC1D1, TBC1D2, TBC1D22A, TBL1X, TCAF2, THOC3, THRAP3, TIAM2, TMEM184B, TMEM216, TMEM62, TMEM63C, TNRC6B, TPGS2, TPST1, TRAPPC9, TRMT11, TSG101, UGGT1, ULK4, USP34, USP46, VEZT, VMP1, VXN, WDFY4, WDPCP, WWP2, XRRA1, YTHDC1, ZMIZ1, ZMYND8, ZNF160, ZNF185, ZNF251, ZNF263, ZSWIM4
Column: 11357_2022_580_MOESM9_ESM.xlsx-Pre_vs_Normal-Gene_name
Caption: elements, and thereby regulate the expression of local protein-coding genes. Supplementary Tables 6 and **7**  Supplementary file9 (XLSX 105 KB)

Genes (312): ABAT, ACAP2, ACOT13, ACSL1, ACTR3, ADAM10, ADCY9, ADHFE1, AFF1, AGFG1, AGO2, AGTPBP1, ALPL, AMD1, ANKRD12, ANKRD36C, ANO10, ANXA4, APP, APPL1, ARFIP1, ARHGAP15, ARHGAP26, ARHGEF18, ARL17A, ASAP1, ATF7IP, ATG7, ATXN1, AVL9, AZIN1, BLOC1S2, BMP2K, BRD10, C10orf88, C12orf42, CARD8, CBFB, CCDC122, CCDC13, CCDC200, CCPG1, CD48, CDKL3, CENPP, CHIC2, CIITA, CLASRP, CLEC16A, CLTC, CLYBL, CNOT1, COG6, CPPED1, CPQ, CR1, CREG2, CSRNP2, CTCF, DCAF4L1, DCTN6, DCUN1D4, DDX19B, DDX60L, DEK, DENND1A, DENND4A, DENND5A, DENND6A, DIP2B, DNMBP, DOCK2, DPY30, DPYD, DRC8, DUS4L, ECHDC3, EDEM3, EIF2AK2, EIF3H, EIF4G3, ELAVL1, ELMO1, ENTPD1, EPB41, EPB42, ERGIC3, ERP44, FAM185A, FAM228B, FAM241A, FBXO42, FBXO46, FCHSD2, FGFR1OP2, FNBP1, FNDC3B, FNIP1, FOXN2, FTO, GAB2, GAPVD1, GART, GGA2, GLT1D1, GMCL1, GNA13, GOSR2, GPHRA, GRAP2, GTF3C2, HCLS1, HELZ, HERC5, HHATL, HIRA, HP1BP3, HSD17B7, HSDL2, HSPBAP1, IFNAR1, IFT46, IGF2R, IL10RB, IL2RB, IL6ST, IMMP1L, INO80D, INPP4A, INPP5K, ITGA6, ITPR2, JAK2, KANSL1L, KCNAB1, KCNJ15, KDM7A, KIAA0825, KLHL22, L3MBTL4, LATS1, LEPROTL1, LMBR1, LMBRD1, LPIN1, LRRFIP2, LRRK2, MAML3, MAP3K15, MAP3K2, MAPK14, MAPK8IP3, MED15, MED4, MEGF9, MGAT4A, MGAT5, MME, MRPS23, MSL2, MSN, MTCL2, MTFR2, MTMR1, MTMR2, MTMR3, MYO9A, MYO9B, N4BP1, N4BP2L2, NBPF10, NBPF14, NBPF19, NDST1, NFATC3, NHS, NLRC5, NLRP1, NOTCH2, NPIPB12, NQO2, NR6A1, NSL1, NUMB, OSBPL8, PACS1, PAG1, PAK2, PAN3, PCNX1, PDCD2L, PDCD6IP, PDE3B, PDE4DIP, PDK3, PDZD8, PHF11, PICALM, PIP4P2, PJA2, PLXDC2, PPP1R12B, PPP1R3F, PPP2R5C, PPP3CA, PPP3R1, PRKCB, PRKCQ, PRKRIP1, PRSS51, PUS10, PXYLP1, QRICH1, RAB11A, RAB12, RAB28, RAB7A, RABGAP1, RABGAP1L, RAI1, RAP1GAP2, RC3H1, REDIC1, REPS1, RFFL, RHPN2, RICTOR, RIPOR2, RNF103-CHMP3, ROCK2, ROPN1L, RPAP2, RPL3, RPS6KA2, RPS6KA5, RPS6KB1, RTF1, SBF2, SCYL2, SEC11A, SESTD1, SF3A3, SGF29, SGTA, SH3KBP1, SHMT1, SHOC1, SIPA1L1, SKAP1, SKAP2, SKI, SLAMF6, SLC10A7, SLC16A9, SLC1A4, SLC2A13, SLC38A1, SLC44A1, SLCO3A1, SNRK, SP140, SPATA7, SPDYE16, SPECC1, SRCAP, SRGAP2, SRPK2, ST3GAL5, STAG1, STX3, SUB1, SULF2, SVIL, SYTL3, TAX1BP1, TBC1D1, TBC1D2, TBC1D22A, TBL1X, TCAF2, THOC3, THRAP3, TIAM2, TMEM184B, TMEM216, TMEM62, TMEM63C, TNRC6B, TPGS2, TPST1, TRAPPC9, TRMT11, TSG101, UGGT1, ULK4, USP34, USP46, VEZT, VMP1, VXN, WDFY4, WDPCP, WWP2, XRRA1, YTHDC1, ZMIZ1, ZMYND8, ZNF160, ZNF185, ZNF251, ZNF263, ZSWIM4
Column: 11357_2022_580_MOESM9_ESM.xlsx-Pre_vs_Normal-Gene_stable_ID
Caption: elements, and thereby regulate the expression of local protein-coding genes. Supplementary Tables 6 and **7**  Supplementary file9 (XLSX 105 KB)

Genes (5): ANKRD36B, LILRB4, PHAF1, PITPNC1, ZNF439
Column: 11357_2022_Article_580.nxml--Gene
Caption: In particular, a L1M5 element is located within the intron of the USP**2**  TEs outputted by machine learning analysis. These eight TEs were able to discriminate pre and normal condition patients with an AUC accuracy of 69%C16orf70AC10896.1ZNF439PITPNC1ANKRD36BOSER1-DTLILRB4

Genes (12): ABHD2, ADNP, DNM2, EXTL3, NR3C1, PIP4K2A, POLR2F, SRPK2, SRSF3, STAT3, TIMP2, UBE4B
Column: 11357_2022_580_MOESM7_ESM.xlsx-Supp_table5-GENE
Caption: regions that overlap with the significant DE TEs and presenting with an active Core 1**5**  Supplementary file7 (XLSX 86.7 KB)

Genes (1030): A2M, AAK1, AASDH, ABCC10, ABHD2, ACAP2, ACTA2, ACTN1, ACTR3, ACYP2, ADAM10, ADAM17, ADAM19, ADCY9, ADD3, ADGRE2, ADGRG5, ADK, ADNP, ADPGK, AEBP2, AGFG1, AGO2, AGO4, AGTPBP1, AIFM1, AK9, AKAIN1, AKAP13, AKIRIN1, ALDH1A2, ALG1, AMD1, AMPD3, ANAPC1, ANAPC10, ANKRD12, ANKRD13A, ANKRD44, ANKRD55, ANO10, ANTXR2, ANXA11, ANXA4, AOAH, AP1M1, APBB1IP, APP, AQP11, ARAP1, ARB2A, ARFGEF1, ARFGEF2, ARHGAP11B, ARHGAP15, ARHGAP24, ARHGAP25, ARHGAP26, ARHGEF18, ARHGEF6, ARID1B, ARL15, ARMC2, ARMH3, ARPC1A, ARRB1, ARSG, ASB14, ASCC3, ASH1L, ATAD5, ATF6, ATF7IP, ATG3, ATG7, ATL1, ATM, ATP2A2, ATP2C1, ATP5IF1, ATPSCKMT, ATXN1, ATXN7L3B, AVL9, BACH1, BACH2, BANP, BAZ1A, BAZ2B, BCLAF3, BDH1, BET1L, BLOC1S2, BLTP3B, BMAL1, BRD4, BTAF1, BTBD9, BTNL8, C11orf65, C1GALT1, C22orf39, C2orf76, C2orf92, C3orf49, C7orf57, C8orf44-SGK3, CAMK1D, CAMTA1, CARD6, CASP4, CATSPERB, CCDC122, CCDC127, CCDC134, CCDC69, CCDC88C, CCDC91, CCM2, CCNY, CCPG1, CCR3, CCT5, CD163, CD163L1, CD300C, CD44, CD46, CD48, CDC42SE2, CDK11B, CDK17, CDRT4, CEACAM21, CELF1, CEP162, CEP295NL, CEP350, CEP83, CEP85L, CERK, CFAP100, CFDP1, CHIC2, CHMP3, CHST11, CHSY1, CIAO3, CLASP1, CLCC1, CLEC16A, CLEC1B, CLEC2B, CLEC5A, CLIP2, CLMB, CLNS1A, CLPTM1, CLYBL, CMIP, CNOT2, CNRIP1, COA1, COG3, COMT, COP1, COPA, COTL1, CPD, CPPED1, CPQ, CR1, CRACR2A, CRADD, CREG2, CRISPLD2, CRMP1, CRPPA, CRY1, CRYZL1, CSGALNACT2, CSNK1G2, CSPP1, CTC1, CTCF, CTDSPL2, CTNNB1, CUBN, CUL4B, CUX1, CWC22, CXorf38, CYFIP2, CYRIA, CYRIB, CYTH1, CYTH3, DAGLB, DAP3, DAPP1, DDX6, DDX60L, DEFB107B, DENND1A, DENND5A, DESI2, DFFB, DHX29, DMAC2, DMXL2, DNAI7, DNAJB14, DNAJC9, DNAL1, DNHD1, DNM2, DNMT3A, DOCK10, DOCK2, DOCK4, DOCK5, DOCK8, DPP8, DPYD, DRC2, DRC8, DRG1, DSTYK, DTNBP1, DTX4, DUS4L, EAPP, ECHDC1, ECHDC2, EDRF1, EEFSEC, EEPD1, EIF1AX, EIF2B3, EIF2D, EIF4EBP2, EIF4ENIF1, EIF4G3, ELF1, ELF2, ELL, ELMO2, ELOC, ELOVL5, ENTPD1, EPB42, EPC1, EPDR1, EPHB1, EPHX2, EPN1, EPSTI1, ERCC1, ERCC6L2, ERGIC1, ERI1, ERICH1, ERP44, ERV3-1, EVA1C, EXOC6, EXTL3, EYA3, FAAH2, FAM117B, FAM120B, FAM13A, FAM13B, FAM149B1, FAM168A, FAM222B, FAM228B, FAM241A, FAM86B2, FAM91A1, FANCI, FAR2, FARS2, FASTKD1, FBXL13, FBXL5, FBXO11, FBXO42, FBXO46, FBXW4, FCAR, FCHSD2, FCRL1, FDX1, FDXR, FGD3, FGD4, FGGY, FGR, FKBP15, FKBP1A, FKBP5, FNBP1, FNDC3B, FNIP1, FRA10AC1, FRMD4B, FRY, FRYL, FSD1L, FUCA1, FUNDC2, FYB1, FYN, GAB2, GAB3, GALC, GALNT10, GART, GAS7, GFOD1, GGA3, GGTA1, GINM1, GIPC1, GKAP1, GLE1, GLG1, GLT1D1, GMCL1, GNA13, GNAO1, GNAQ, GNB1, GOSR1, GPHRA, GPR141, GPR176, GPSM2, GRAMD1B, GRAP2, GRIK1, GSAP, GSK3B, GSN, GSTO2, GTF2H3, HAGHL, HAUS4, HDLBP, HEATR5A, HERC1, HERC4, HERC6, HERPUD1, HERPUD2, HIF1A, HIP1, HIPK2, HIRA, HIVEP1, HIVEP2, HMG20A, HNRNPC, HNRNPUL2, HOOK3, HPS4, HRH1, HSD17B11, HSD17B7, HSDL2, HSH2D, HSPBAP1, HYCC2, IBA57, IDS, IFI44L, IFITM10, IFNGR2, IFT46, IGF2R, IL10RB, IL1R1, IL1RAP, INPP4B, IPCEF1, IPMK, IQGAP2, ITFG1, ITGA6, ITGAD, ITGB6, ITPKB, ITPKC, ITPR2, IWS1, JAK2, JAK3, JARID2, JAZF1, JMJD1C, JMJD7, JMJD7-PLA2G4B, KANK1, KATNBL1, KBTBD2, KCMF1, KCNE1, KCNJ15, KCNMB4, KCNQ1, KCTD21, KDELR1, KDELR2, KDM2A, KDM2B, KDM3A, KDM5A, KDM6A, KDM7A, KHDC1, KIAA0232, KIN, KLHL2, KLRD1, KMT2C, KMT2E, KPNA1, KPNA5, KRABD5, KTN1, L3MBTL1, LAMTOR1, LARS1, LASP1, LAT2, LATS1, LBH, LCMT1, LCP2, LDHA, LDLRAD4, LETMD1, LGR6, LINC02210-CRHR1, LMBR1, LMBR1L, LMTK2, LPXN, LRRC37A3, LRRC41, LRRC9, LRRFIP2, LRRK2, LRTOMT, LSM7, LY86, LY9, LYN, LYPD8, LYRM1, LYST, MACF1, MAD2L1BP, MAML1, MAML2, MAML3, MAN1A2, MANBA, MAP3K2, MAP3K3, MAP3K5, MAP4K4, MAP4K5, MAP7D1, MAPK1, MAPK14, MARK2, MARK3, MBD5, MBNL2, MBOAT2, MBP, MBTD1, MCUB, MDGA1, MDM2, MED4, MEGF9, METTL15, METTL25B, METTL9, MGAM, MGAT4A, MGRN1, MICAL2, MICU1, MIDEAS, MLLT1, MLYCD, MNAT1, MOB3B, MPRIP, MPZL1, MRPL22, MRPL33, MRPL39, MRPL48, MRPS23, MSH2, MSN, MSRA, MTAP, MTFMT, MTM1, MTMR2, MTOR, MTRFR, MYL12B, MYO15A, MYO9A, MYO9B, MYPOP, N4BP1, NAA16, NAIP, NAPA, NAPB, NBPF14, NBR1, NCF2, NCOA1, NCOA2, NCOR1, NDUFAB1, NEDD9, NEK1, NEK4, NEK7, NELFA, NFXL1, NIBAN1, NIN, NIPBL, NIPSNAP2, NISCH, NLRP1, NODAL, NOTCH2, NPIPB4, NPIPB5, NR2C2, NR3C1, NR6A1, NSL1, NSRP1, NSUN7, NT5C2, NUDCD2, NUDT1, NUMB, NUP98, OCIAD2, OIP5, OPRM1, OSBPL2, OSBPL3, OSBPL5, OSBPL8, P2RX7, PACS1, PAG1, PAK1, PAK2, PAK3, PAN3, PARP15, PARP8, PATJ, PAX5, PBRM1, PCBD2, PCDH11Y, PCED1B, PCGF3, PCNX1, PCNX4, PCTP, PDE3B, PDE4DIP, PDE5A, PDE6D, PDPR, PELI2, PEX2, PEX26, PFKFB3, PFKL, PGCKA1, PHC3, PHF21A, PHF6, PIAS1, PIAS2, PICALM, PIGL, PIGN, PIGP, PIGT, PIK3CA, PIK3CD, PINK1, PIP4K2A, PIP4P2, PIP5K1A, PIP5K1B, PIP5K1C, PISD, PITPNC1, PKN2, PLA2G7, PLAC8, PLAUR, PLCB1, PLCG2, PLCL2, PLEK, PLEKHA2, PLEKHA8, PLEKHG3, PLIN3, PLIN5, PLPP1, PLXDC2, POLA2, POLG, POLH, POLR2F, POLR2J3, POLR3E, POLR3GL, POM121C, POMZP3, PPARA, PPARD, PPM1D, PPP1CB, PPP1R12A, PPP1R12B, PPP1R12C, PPP1R9B, PPP2CA, PPP2CB, PPP2R3C, PPP3CC, PPP4R3B, PPP6R2, PRDX1, PREX1, PRH1, PRKACB, PRKCB, PRKCH, PRKCQ, PRKDC, PRMT3, PRPF6, PRR4, PSAP, PSMA1, PSMA6, PSMC4, PSMD1, PSMD3, PSMD4, PSPC1, PTEN, PTK2B, PTP4A2, PTPN12, PUM2, PXMP4, PYHIN1, PYM1, QRICH1, RAB18, RAB27A, RAB2A, RAB31, RAB3GAP2, RAB5C, RAB7A, RAB8B, RABGAP1L, RAD51B, RAD9A, RALY, RANBP2, RAP1GAP2, RASSF5, RB1CC1, RBKS, RBM10, RBM33, RBM41, RBM4B, RBMS1, RBPJ, RC3H1, RELB, RELL1, RERE, RESF1, REV3L, RFX2, RGPD6, RHD, RIF1, RIGI, RIN3, RIPOR2, RIPOR3, RMND5A, RNASEL, RNF103-CHMP3, RNF130, RNF145, RNF168, RNF175, RNF185, RNF213, RNF24, RNF38, ROCK1, RPAP2, RPRD1A, RPS6KA2, RPS6KA3, RREB1, RSBN1, RSF1, RSRP1, RUMY4, RUNX2, S100Z, SAMHD1, SAMSN1, SBF2, SCAF11, SCAP, SCAPER, SCFD1, SCLT1, SEC11A, SEC14L1, SEC22C, SECISBP2L, SEL1L, SEMA7A, SERHL2, SETD2, SETX, SGSM1, SH2D2A, SH3KBP1, SHISA5, SHOC1, SHPRH, SIGLEC11, SIGLEC6, SIK2, SIMC1, SIPA1L1, SIPA1L3, SIRPB1, SKA2, SKI, SLAMF6, SLC10A7, SLC12A6, SLC15A4, SLC16A4, SLC23A2, SLC35B3, SLC36A1, SLC38A1, SLC43A2, SLC67A1, SLC7A6, SLC8A1, SLC9A9, SLCO3A1, SLFN12L, SLFN5, SMAD3, SMAP2, SMARCA2, SMARCD3, SMC1A, SMG7, SMIM10L1, SMPD4, SNAPC3, SND1, SNORC, SNRPA, SNRPA1, SNUPN, SNX1, SNX10, SNX13, SNX20, SNX6, SOD2, SORL1, SOS1, SOS2, SP100, SP140, SPAG9, SPDYA, SPDYE2, SPECC1L, SPIB, SPPL3, SPTLC2, SQOR, SRBD1, SRC, SREBF2, SRGAP2, SRGAP2B, SRGAP2C, SRP54, SRPK2, SRSF3, SS18L2, SSH2, STAM, STARD10, STAT2, STAT3, STAU2, STK10, STK24, STK4, STX6, STXBP4, SULT1B1, SUMF1, SUV39H1, SVIL, SWT1, SYK, SYMPK, SYTL3, TACO1, TAFA2, TANK, TAOK3, TAS2R14, TAX1BP1, TBC1D13, TBC1D14, TBC1D22A, TBC1D9B, TBL1X, TC2N, TCAF2, TCF12, TCF7L2, TECPR2, TENT2, TEP1, TESPA1, TET2, TEX22, TFCP2, TFEB, TFEC, TGFBR2, THADA, THAP3, THOC7, TIMMDC1, TIMP2, TLK1, TLK2, TLR1, TLR6, TM7SF3, TM9SF2, TMEM117, TMEM131, TMEM167B, TMEM192, TMEM218, TMEM220, TMEM43, TMEM51, TMEM62, TMEM65, TMEM87B, TMEM8B, TMLHE, TMOD2, TNFAIP1, TNFRSF10A, TNFSF10, TNPO3, TNRC6B, TOM1L2, TPP2, TPST1, TRAF3, TRAF3IP2, TRAK1, TRANK1, TRIM33, TRIM4, TRIM5, TRIM9, TRIO, TSG101, TSLIG1, TSPAN2, TTC17, TTC21B, TTC39C, TTC5, TUBA8, TVP23C, TVP23C-CDRT4, TXN2, UBAC2, UBASH3B, UBE2D3, UBE2F, UBE2G1, UBE2J1, UBE4B, UBN2, UBOX5, UBR2, UBXN7, UIMC1, UMAD1, UNC5C, UROS, USF3, USP11, USP13, USP15, USP25, USP32, USP33, UTP20, UVRAG, VAV1, VAV3, VCAN, VCF1, VCPIP1, VMP1, VOPP1, VPS13A, VPS13B, VPS39, VPS45, VWA3A, WASF2, WDFY4, WDR19, WDR33, WDR48, WDR83, WIPI2, WWP2, XAF1, XPC, XRRA1, XYLT1, YLPM1, ZBED5, ZBTB35, ZC3H18, ZCCHC7, ZDHHC20, ZER1, ZFAND3, ZFAND4, ZFAND6, ZFP14, ZFP30, ZFYVE16, ZGPAT, ZGRF1, ZKSCAN7, ZMIZ1, ZMYM2, ZMYM5, ZMYND8, ZNF101, ZNF107, ZNF117, ZNF124, ZNF148, ZNF251, ZNF292, ZNF33A, ZNF439, ZNF45, ZNF512, ZNF516, ZNF557, ZNF585B, ZNF587B, ZNF589, ZNF606, ZNF627, ZNF638, ZNF658, ZNF700, ZNF708, ZNF718, ZNF721, ZNF787, ZNF846, ZSWIM6, ZZEF1
Column: 11357_2022_580_MOESM8_ESM.xlsx-Pre_vs_Post-gene
Caption: than “trans” elements, and thereby regulate the expression of local protein-coding genes. Supplementary Tables **6**  Supplementary file8 (XLSX 343 KB)

Genes (1026): A2M, AAK1, AASDH, ABCC10, ABHD2, ACAP2, ACTA2, ACTN1, ACTR3, ACYP2, ADAM10, ADAM17, ADAM19, ADCY9, ADD3, ADGRE2, ADGRG5, ADK, ADNP, ADPGK, AEBP2, AGFG1, AGO2, AGO4, AGTPBP1, AIFM1, AK9, AKAIN1, AKAP13, AKIRIN1, ALDH1A2, ALG1, AMD1, AMPD3, ANAPC1, ANAPC10, ANKRD12, ANKRD13A, ANKRD44, ANKRD55, ANO10, ANTXR2, ANXA11, ANXA4, AOAH, AP1M1, APBB1IP, APP, AQP11, ARAP1, ARB2A, ARFGEF1, ARFGEF2, ARHGAP15, ARHGAP24, ARHGAP25, ARHGAP26, ARHGEF18, ARHGEF6, ARID1B, ARL15, ARMC2, ARMH3, ARPC1A, ARRB1, ARSG, ASB14, ASCC3, ASH1L, ATAD5, ATF6, ATF7IP, ATG3, ATG7, ATL1, ATM, ATP2A2, ATP2C1, ATP5IF1, ATPSCKMT, ATXN1, ATXN7L3B, AVL9, BACH1, BACH2, BANP, BAZ1A, BAZ2B, BCLAF3, BDH1, BET1L, BLOC1S2, BLTP3B, BMAL1, BRD4, BTAF1, BTBD9, BTNL8, C11orf65, C1GALT1, C22orf39, C2orf76, C2orf92, C3orf49, C7orf57, CAMK1D, CAMTA1, CARD6, CASP4, CATSPERB, CCDC122, CCDC127, CCDC134, CCDC69, CCDC88C, CCDC91, CCM2, CCNY, CCPG1, CCR3, CCT5, CD163, CD163L1, CD300C, CD44, CD46, CD48, CDC42SE2, CDK11B, CDK17, CDRT4, CEACAM21, CELF1, CEP162, CEP295NL, CEP350, CEP83, CEP85L, CERK, CFAP100, CFDP1, CHIC2, CHMP3, CHST11, CHSY1, CIAO3, CLASP1, CLCC1, CLEC16A, CLEC1B, CLEC2B, CLEC5A, CLIP2, CLMB, CLNS1A, CLPTM1, CLYBL, CMIP, CNOT2, CNRIP1, COA1, COG3, COMT, COP1, COPA, COTL1, CPD, CPPED1, CPQ, CR1, CRACR2A, CRADD, CREG2, CRISPLD2, CRMP1, CRPPA, CRY1, CRYZL1, CSGALNACT2, CSNK1G2, CSPP1, CTC1, CTCF, CTDSPL2, CTNNB1, CUBN, CUL4B, CUX1, CWC22, CXorf38, CYFIP2, CYRIA, CYRIB, CYTH1, CYTH3, DAGLB, DAP3, DAPP1, DDX6, DDX60L, DEFB107B, DENND1A, DENND5A, DESI2, DFFB, DHX29, DMAC2, DMXL2, DNAI7, DNAJB14, DNAJC9, DNAL1, DNHD1, DNM2, DNMT3A, DOCK10, DOCK2, DOCK4, DOCK5, DOCK8, DPP8, DPYD, DRC2, DRC8, DRG1, DSTYK, DTNBP1, DTX4, DUS4L, EAPP, ECHDC1, ECHDC2, EDRF1, EEFSEC, EEPD1, EIF1AX, EIF2B3, EIF2D, EIF4EBP2, EIF4ENIF1, EIF4G3, ELF1, ELF2, ELL, ELMO2, ELOC, ELOVL5, ENTPD1, EPB42, EPC1, EPDR1, EPHB1, EPHX2, EPN1, EPSTI1, ERCC1, ERCC6L2, ERGIC1, ERI1, ERICH1, ERP44, ERV3-1, EVA1C, EXOC6, EXTL3, EYA3, FAAH2, FAM117B, FAM120B, FAM13A, FAM13B, FAM149B1, FAM168A, FAM222B, FAM228B, FAM241A, FAM86B2, FAM91A1, FANCI, FAR2, FARS2, FASTKD1, FBXL13, FBXL5, FBXO11, FBXO42, FBXO46, FBXW4, FCAR, FCHSD2, FCRL1, FDX1, FDXR, FGD3, FGD4, FGGY, FGR, FKBP15, FKBP1A, FKBP5, FNBP1, FNDC3B, FNIP1, FRA10AC1, FRMD4B, FRY, FRYL, FSD1L, FUCA1, FUNDC2, FYB1, FYN, GAB2, GAB3, GALC, GALNT10, GART, GAS7, GFOD1, GGA3, GGTA1, GINM1, GIPC1, GKAP1, GLE1, GLG1, GLT1D1, GMCL1, GNA13, GNAO1, GNAQ, GNB1, GOSR1, GPHRA, GPR141, GPR176, GPSM2, GRAMD1B, GRAP2, GRIK1, GSAP, GSK3B, GSN, GSTO2, GTF2H3, HAGHL, HAUS4, HDLBP, HEATR5A, HERC1, HERC4, HERC6, HERPUD1, HERPUD2, HIF1A, HIP1, HIPK2, HIRA, HIVEP1, HIVEP2, HMG20A, HNRNPC, HNRNPUL2, HOOK3, HPS4, HRH1, HSD17B11, HSD17B7, HSDL2, HSH2D, HSPBAP1, HYCC2, IBA57, IDS, IFI44L, IFITM10, IFNGR2, IFT46, IGF2R, IL10RB, IL1R1, IL1RAP, INPP4B, IPCEF1, IPMK, IQGAP2, ITFG1, ITGA6, ITGAD, ITGB6, ITPKB, ITPKC, ITPR2, IWS1, JAK2, JAK3, JARID2, JAZF1, JMJD1C, JMJD7, JMJD7-PLA2G4B, KANK1, KATNBL1, KBTBD2, KCMF1, KCNE1, KCNJ15, KCNMB4, KCNQ1, KCTD21, KDELR1, KDELR2, KDM2A, KDM2B, KDM3A, KDM5A, KDM6A, KDM7A, KHDC1, KIAA0232, KIN, KLHL2, KLRD1, KMT2C, KMT2E, KPNA1, KPNA5, KRABD5, KTN1, L3MBTL1, LAMTOR1, LARS1, LASP1, LAT2, LATS1, LBH, LCMT1, LCP2, LDHA, LDLRAD4, LETMD1, LGR6, LINC02210-CRHR1, LMBR1, LMBR1L, LMTK2, LOC400499, LPXN, LRRC37A3, LRRC41, LRRC51, LRRC9, LRRFIP2, LRRK2, LSM7, LY86, LY9, LYN, LYPD8, LYRM1, LYST, MACF1, MAD2L1BP, MAML1, MAML2, MAML3, MAN1A2, MANBA, MAP3K2, MAP3K3, MAP3K5, MAP4K4, MAP4K5, MAP7D1, MAPK1, MAPK14, MARK2, MARK3, MBD5, MBNL2, MBOAT2, MBP, MBTD1, MCUB, MDGA1, MDM2, MED4, MEGF9, METTL15, METTL25B, METTL9, MGAM, MGAT4A, MGRN1, MICAL2, MICU1, MIDEAS, MLLT1, MLYCD, MNAT1, MOB3B, MPRIP, MPZL1, MRPL22, MRPL33, MRPL39, MRPL48, MRPS23, MSH2, MSN, MSRA, MTAP, MTFMT, MTM1, MTMR2, MTOR, MTRFR, MYL12B, MYO15A, MYO9A, MYO9B, MYPOP, N4BP1, NAA16, NAIP, NAPA, NAPB, NBPF14, NBR1, NCF2, NCOA1, NCOA2, NCOR1, NDUFAB1, NEDD9, NEK1, NEK4, NEK7, NELFA, NFXL1, NIBAN1, NIN, NIPBL, NIPSNAP2, NISCH, NLRP1, NODAL, NOTCH2, NPIPB4, NPIPB5, NR2C2, NR3C1, NR6A1, NSL1, NSRP1, NSUN7, NT5C2, NUDCD2, NUDT1, NUMB, NUP98, OCIAD2, OIP5, OPRM1, OSBPL2, OSBPL3, OSBPL5, OSBPL8, P2RX7, PACS1, PAG1, PAK1, PAK2, PAK3, PAN3, PARP15, PARP8, PATJ, PAX5, PBRM1, PCBD2, PCDH11Y, PCED1B, PCGF3, PCNX1, PCNX4, PCTP, PDE3B, PDE4DIP, PDE5A, PDE6D, PDPR, PELI2, PEX2, PEX26, PFKFB3, PFKL, PGCKA1, PHC3, PHF21A, PHF6, PIAS1, PIAS2, PICALM, PIGL, PIGN, PIGP, PIGT, PIK3CA, PIK3CD, PINK1, PIP4K2A, PIP4P2, PIP5K1A, PIP5K1B, PIP5K1C, PISD, PITPNC1, PKN2, PLA2G7, PLAC8, PLAUR, PLCB1, PLCG2, PLCL2, PLEK, PLEKHA2, PLEKHA8, PLEKHG3, PLIN3, PLIN5, PLPP1, PLXDC2, POLA2, POLG, POLH, POLR2F, POLR3E, POLR3GL, POM121C, POMZP3, PPARA, PPARD, PPM1D, PPP1CB, PPP1R12A, PPP1R12B, PPP1R12C, PPP1R9B, PPP2CA, PPP2CB, PPP2R3C, PPP3CC, PPP4R3B, PPP6R2, PRDX1, PREX1, PRH1, PRKACB, PRKCB, PRKCH, PRKCQ, PRKDC, PRMT3, PRPF6, PRR4, PSAP, PSMA1, PSMA6, PSMC4, PSMD1, PSMD3, PSMD4, PSPC1, PTEN, PTK2B, PTP4A2, PTPN12, PUM2, PXMP4, PYHIN1, PYM1, QRICH1, RAB18, RAB27A, RAB2A, RAB31, RAB3GAP2, RAB5C, RAB7A, RAB8B, RABGAP1L, RAD51B, RAD9A, RALY, RANBP2, RAP1GAP2, RASSF5, RB1CC1, RBKS, RBM10, RBM33, RBM41, RBM4B, RBMS1, RBPJ, RC3H1, RELB, RELL1, RERE, RESF1, REV3L, RFX2, RGPD6, RHD, RIF1, RIGI, RIN3, RIPOR2, RIPOR3, RMND5A, RNASEL, RNF103-CHMP3, RNF130, RNF145, RNF168, RNF175, RNF185, RNF213, RNF24, RNF38, ROCK1, RPAP2, RPRD1A, RPS6KA2, RPS6KA3, RREB1, RSBN1, RSF1, RSRP1, RUMY4, RUNX2, S100Z, SAMHD1, SAMSN1, SBF2, SCAF11, SCAP, SCAPER, SCFD1, SCLT1, SEC11A, SEC14L1, SEC22C, SECISBP2L, SEL1L, SEMA7A, SERHL2, SETD2, SETX, SGSM1, SH2D2A, SH3KBP1, SHISA5, SHOC1, SHPRH, SIGLEC11, SIGLEC6, SIK2, SIMC1, SIPA1L1, SIPA1L3, SIRPB1, SKA2, SKI, SLAMF6, SLC10A7, SLC12A6, SLC15A4, SLC16A4, SLC23A2, SLC35B3, SLC36A1, SLC38A1, SLC43A2, SLC67A1, SLC7A6, SLC8A1, SLC9A9, SLCO3A1, SLFN12L, SLFN5, SMAD3, SMAP2, SMARCA2, SMARCD3, SMC1A, SMG7, SMIM10L1, SMPD4, SNAPC3, SND1, SNORC, SNRPA, SNRPA1, SNUPN, SNX1, SNX10, SNX13, SNX20, SNX6, SORL1, SOS1, SOS2, SP100, SP140, SPAG9, SPDYA, SPDYE2, SPECC1L, SPIB, SPPL3, SPTLC2, SQOR, SRBD1, SRC, SREBF2, SRGAP2, SRGAP2B, SRGAP2C, SRP54, SRPK2, SRSF3, SS18L2, SSH2, STAM, STARD10, STAT2, STAT3, STAU2, STK10, STK24, STK4, STX6, STXBP4, SULT1B1, SUMF1, SUV39H1, SVIL, SWT1, SYK, SYMPK, SYTL3, TACO1, TAFA2, TANK, TAOK3, TAX1BP1, TBC1D13, TBC1D14, TBC1D22A, TBC1D9B, TBL1X, TC2N, TCAF2, TCF12, TCF7L2, TECPR2, TENT2, TEP1, TESPA1, TET2, TEX22, TFCP2, TFEB, TFEC, TGFBR2, THADA, THAP3, THOC7, TIMMDC1, TIMP2, TLK1, TLK2, TLR1, TLR6, TM7SF3, TM9SF2, TMEM117, TMEM131, TMEM167B, TMEM192, TMEM218, TMEM220, TMEM43, TMEM51, TMEM62, TMEM65, TMEM87B, TMEM8B, TMLHE, TMOD2, TNFAIP1, TNFRSF10A, TNFSF10, TNPO3, TNRC6B, TOM1L2, TPP2, TPST1, TRAF3, TRAF3IP2, TRAK1, TRANK1, TRIM33, TRIM4, TRIM5, TRIM9, TRIO, TSG101, TSLIG1, TSPAN2, TTC17, TTC21B, TTC39C, TTC5, TUBA8, TVP23C, TVP23C-CDRT4, TXN2, UBAC2, UBASH3B, UBE2D3, UBE2F, UBE2G1, UBE2J1, UBE4B, UBN2, UBOX5, UBR2, UBXN7, UIMC1, UMAD1, UNC5C, UROS, USF3, USP11, USP13, USP15, USP25, USP32, USP33, UTP20, UVRAG, VAV1, VAV3, VCAN, VCF1, VCPIP1, VMP1, VOPP1, VPS13A, VPS13B, VPS39, VPS45, VWA3A, WASF2, WDFY4, WDR19, WDR33, WDR48, WDR83, WIPI2, WWP2, XAF1, XPC, XRRA1, XYLT1, YLPM1, ZBED5, ZBTB35, ZC3H18, ZCCHC7, ZDHHC20, ZER1, ZFAND3, ZFAND4, ZFAND6, ZFP14, ZFP30, ZFYVE16, ZGPAT, ZGRF1, ZKSCAN7, ZMIZ1, ZMYM2, ZMYM5, ZMYND8, ZNF101, ZNF107, ZNF124, ZNF148, ZNF251, ZNF292, ZNF33A, ZNF439, ZNF45, ZNF512, ZNF516, ZNF557, ZNF585B, ZNF587B, ZNF589, ZNF606, ZNF627, ZNF638, ZNF658, ZNF700, ZNF708, ZNF718, ZNF721, ZNF787, ZNF846, ZNG1C, ZSWIM6, ZZEF1
Column: 11357_2022_580_MOESM8_ESM.xlsx-Pre_vs_Post-ensembl
Caption: than “trans” elements, and thereby regulate the expression of local protein-coding genes. Supplementary Tables **6**  Supplementary file8 (XLSX 343 KB)

Paper: PMC9213607
